Gene lists read by software from the paper's tables and supplementary files (Rummagene). Names were converted to human gene symbols, whatever the organism studied; row order is not kept.

Genes (15): CCL11, CYP1A1, CTNNB1, WNT2, TCF7, SPDEF, AXL, IL7R, TLR2, EFNA5, CXCL2, EPAS1, CYP1A2, MMP2, TGFBR3
Column: ajas-18-0658.nxml--Candidate_genes
Caption: functions associated with swine EP or human asthma come into the priority candidate genes (**Table 2**)  Transcription analysis based on gene expression omnibusAF1TCF7EPAS1TGFBR3MMP2AXLSPDEFCYP1A1CYP1A2CXCL2TLR2CCL11CTNNB1IL7RWNT2

Paper: PMC6946968
